Paper: PMC13178501
Source: Rummagene, which extracts columns of genes from supplementary tables. Genes are given as human symbols even where the study used another organism, and not in the table's order.

Column: v1.xml-Table_1-Disease; v1.xml-Table_1-Gene_symbol; v1.xml-Table_2-Disease; v1.xml-Table_2-Gene_symbol; v1.xml-Table_3-Disease; and 1 more
Genes (13): GRN, ATP13A2, CTSF, CLN5, CLN8, KCTD7, TPP1, CLN3, CTSD, MFSD8, PPT1, DNAJC5, CLN6
